Paper: PMC6739105 (part 9 of 20)
Gene lists read by software from the paper's tables and supplementary files (Rummagene). Names were converted to human gene symbols, whatever the organism studied; row order is not kept.

Column: aau4139_Table_S2.xlsx-CMCFinalOut-Unnamed_69
Caption: Table S2
Genes (999): ABCB8, ABCC12, ABRAXAS2, ACYP2, ADAMTSL2, ADGRA3, ADGRB3, ADIPOR1, ADORA1, ADORA2B, AGO3, AGPAT1, AHCYL2, AIDA, AKAP13, AKAP6, AKT1, ALDH4A1, ALDH6A1, ALDOA, AMDHD2, AMFR, ANAPC1, AP1G1, AP2A1, AP3M1, AP5Z1, APBB1, APC, APOD, AQP4, ARHGDIG, ARHGEF12, ARHGEF28, ARL10, ARL14EP, ARL15, ARL4D, ARL6IP1, ARMCX6, ARPC2, ARPC4, ARPC5, ASPDH, ASPHD1, ASPNAT, ATF1, ATF6B, ATF7, ATOH8, ATP2A2, ATP5IF1, ATP5MC1, ATP5MC3, ATP5MF, ATP5MK, ATP5PO, ATP6V1G2, ATXN1L, AURKAIP1, AZIN1, B3GALNT1, B4GAT1, BAALC, BACH1, BAG5, BAP1, BCL2, BDNF, BEGAIN, BEX5, BICD1, BICD2, BLCAP, BLOC1S2, BOK, BRD10, BRI3BP, BRINP2, BRMS1, C10orf105, C1QA, C1QL3, C1QTNF4, C1orf115, C2CD2L, C2orf69, C3orf38, C3orf80, C5orf24, C6orf120, C6orf47, CACNA1A, CACNA2D1, CADM3, CALB2, CALY, CAMKV, CANX, CAPZA2, CARHSP1, CARNMT1, CASP4, CAVIN1, CBX6, CC2D1B, CCDC107, CCDC149, CCDC184, CCDC66, CCDC71L, CCDC85C, CCK, CCNL2, CCSAP, CCSER1, CCT2, CCT3, CCT6A, CCT7, CD47, CDC26, CDC40, CDH2, CEBPD, CELF5, CEP112, CEP63, CERKL, CERS1, CETN2, CFAP44, CFI, CHAMP1, CHD3, CHD9, CHIC1, CHM, CHMP1B, CHP1, CHRNA7, CHST1, CHSY3, CIPC, CKAP5, CKMT1B, CLK3, CLTC, CNBP, CNKSR2, CNOT12, CNOT7, CNOT9, CNST, CNTNAP2, COA3, COA5, COG8, COL24A1, COL26A1, COP1, COPA, COPB2, COPG1, COQ3, CORO6, COX5A, COX6C, COXFA4, CPEB1, CPLX1, CPNE4, CPT2, CRACDL, CREB3L2, CREBRF, CRK, CRPPA, CSRNP1, CTNNB1, CUEDC1, CUX1, CXXC5, CYB5R2, CYC1, DAB1, DACT1, DAG1, DAPK1, DAZAP2, DBI, DCAF13, DCAF16, DCLK2, DCLRE1A, DDAH1, DDB1, DDI2, DDIT3, DDN, DDRGK1, DDX10, DDX21, DDX23, DDX3X, DEAF1, DENND11, DENND5A, DENND5B, DHTKD1, DHX36, DIP2C, DISP1, DLC1, DLG2, DMXL1, DNAJB14, DNAJC13, DOCK5, DOK6, DPP4, DRAP1, DRD5, DRG1, DSCAM, DUSP7, DYNLT3, DYRK1A, EEF1A1, EGFL7, EI24, EID1, EIF2D, EIF3K, EIF4A1, EIF5B, ELAPOR2, ELFN2, ELOVL6, EMC10, EML6, ENC1, ENHO, ENSA, ENTPD6, EP400, EPB41, EPHA10, EPHB1, EPM2AIP1, EPS15L1, EPS8, ERCC6, ERO1A, ETFRF1, EXD3, EXTL2, FAF1, FAM107A, FAM120C, FAM168B, FAM20C, FAM217B, FAM228B, FAM241A, FAN1, FANCI, FAT3, FBN1, FBXO16, FBXO32, FCHO2, FEM1B, FEM1C, FEZ1, FGD6, FIBP, FIZ1, FLII, FMNL2, FNDC5, FOCAD, FRRS1L, FSTL1, FTH1, FUNDC2, GABBR1, GABPA, GABRA5, GABRB2, GABRB3, GALNT11, GALT, GAN, GAP43, GAPVD1, GAS2, GDAP2, GDI1, GET1, GET3, GFM1, GHITM, GIGYF1, GIGYF2, GJC1, GJC2, GLOD4, GMFB, GMPS, GNB1L, GNG3, GNL1, GOLM2, GPAT3, GPD1, GPD1L, GPHN, GPM6A, GPN2, GPR135, GPR137, GPR62, GPR88, GPRASP2, GPRIN1, GRAMD1C, GRIN3A, GRINA, GRK2, GSTA4, GTF2A1, GTF2B, GTF2E2, GTPBP6, GYG1, H1-2, H2AC20, H2AZ1, H2BC21, H2BC4, HADHB, HDAC1, HDAC8, HDGFL3, HGS, HIF3A, HIGD1A, HIPK1, HK1, HLA-A, HMBOX1, HMG20A, HMGN2, HNRNPA0, HNRNPF, HNRNPH1, HNRNPK, HOOK3, HPS6, HS3ST5, HSD11B1L, HSPA12A, HSPA14, HSPA1L, HTR1A, HTR1F, HTT, HUNK, IGF2R, IGSF8, IL1RAP, IL34, IMP3, INSIG1, INTS6L, IPMK, IPO7, IQCK, IRF2BP2, ISLR2, ITGBL1, ITSN1, IWS1, JAKMIP2, JCAD, JPH3, JRKL, JUP, KAT14, KBTBD2, KBTBD3, KCNA2, KCNA4, KCNC2, KCND2, KCNF1, KCNJ12, KCNK3, KCNQ5, KCNS2, KCNT2, KCTD2, KIAA0825, KIAA1143, KICS2, KIF5C, KIFC2, KLF13, KLHDC2, KLHL1, KLHL11, KLHL28, KLHL32, KLHL8, KLHL9, KMT2D, KPNA5, KRT10, KRTCAP2, L1CAM, LAGE3, LAMB2, LAMB3, LARP6, LCORL, LDB2, LGI3, LGR4, LIN7C, LITAF, LMBRD1, LMTK1, LONRF1, LPAR1, LPCAT4, LRATD2, LRGUK, LRIG2, LRRC14, LRRN3, LRRTM4, LSM1, LSM14A, LSM3, LTAP1, LTN1, LY6H, LYN, MACO1, MACROD2, MAF, MAFK, MAGEE1, MAOA, MAP10, MAP1A, MAP3K7, MAPK11, MAPKAPK2, MAPT, MB21D2, MBD2, MBD4, MBNL2, MCRIP1, MCRS1, MCTS1, MEGF10, METAP1, METTL9, MEX3B, MEX3D, MFAP1, MFSD2A, MGA, MGAT3, MICAL3, MICU3, MIF, MIOS, MKX, MLF1, MMP16, MMP17, MOB1B, MOB3A, MORF4L1, MOSMO, MPHOSPH10, MPPE1, MPPED1, MREG, MRPL12, MRPL55, MRPL57, MRPS11, MRPS23, MRPS6, MRTFA, MSANTD4, MSX1, MTERF3, MX1, MXRA7, MYL6B, MYO15B, MYO18A, MYO1E, MZT1, NACC1, NADSYN1, NANOS1, NAP1L2, NAP1L3, NAP1L5, NAPEPLD, NBAS, NCK1, NCSTN, NDEL1, NDST2, NDUFC2, NDUFS5, NDUFV1, NELL2, NEU1, NEUROD2, NF2, NFIB, NFKBIL1, NFS1, NHLRC3, NIFK, NIT1, NKRF, NOL8, NPTN, NRARP, NSG2, NTNG2, NUDT16, NUDT19, NUDT9, NUP62, OBI1, OGA, OMD, OPA1, OPALIN, ORAI2, ORMDL3, OSCP1, OST4, OXSR1, PACRGL, PAIP1, PANK1, PARD3, PARM1, PBXIP1, PCBP2, PCCA, PCDH19, PCDHGC5, PCF11, PCLO, PCMTD2, PCNX2, PCP4L1, PDGFC, PDIA3, PDIA6, PDIK1L, PDZD8, PEA15, PELI1, PELI3, PEX2, PFKM, PGAP1, PGAP4, PGBD5, PGP, PHB2, PHF2, PHKG2, PHYHIP, PI4K2A, PIGN, PIGO, PIP5K1C, PIPOX, PITPNA, PJA2, PLA2G6, PLA2R1, PLCL2, PLCXD2, PLEKHF2, PLEKHO2, PLK2, PLN, PLPP6, PLSCR1, PNMA3, PNMA8A, PNMA8B, PNP, POLR2A, POLR3C, POMK, PPA2, PPARA, PPFIA4, PPM1D, PPP1CC, PPP2R2B, PRDM10, PRDX2, PRKACB, PRKDC, PRMT9, PRPF18, PRPF40A, PRR13, PRR14, PRR5, PRRT2, PRXL2C, PSD2, PSMC2, PSMD1, PSMD12, PSMD2, PSMD4, PTCD3, PTMS, PTP4A2, PTPN11, PTPRR, PTPRT, PTRHD1, PURG, PYGO2, PYURF, QTRT1, RAB12, RAB6B, RABGAP1L, RACGAP1, RAD21, RAN, RAPGEF6, RASA1, RASA3, RASGEF1A, RBFOX3, RBM10, RBM12, RBPJ, RCC1, REEP3, RER1, RESF1, RFTN2, RGMA, RGS6, RGS7, RHBDD1, RHOBTB3, RIC8A, RIMOC1, RIN1, RNF182, RNF220, RNF34, RNF41, RNF5, RNPEP, RNPS1, ROM1, RORB, RPE, RPL14, RPL22L1, RPL36A, RPL37, RPL39, RPRD2, RPS18, RPS6KL1, RSAD1, RSL1D1, RTL5, RTN3, RUSC2, RYR3, S100A16, S100A6, S1PR5, SAR1B, SCAMP4, SCG5, SCN1A, SCN3B, SCOC, SCRG1, SDC3, SDHD, SELENOH, SELENOT, SELENOW, SEMA4A, SEMA6B, SENP5, SEPHS2, SEPTIN5, SEPTIN8, SERPINI1, SERTAD2, SERTM1, SESN3, SESTD1, SETD2, SETD5, SETD7, SEZ6L2, SF1, SF3B3, SFI1, SGMS1, SH3BP5L, SHC4, SHISA9, SIAH2, SIPA1L1, SIRPA, SKIC3, SLA, SLC20A2, SLC22A5, SLC24A2, SLC25A33, SLC25A42, SLC30A1, SLC33A1, SLC33A2, SLC35B4, SLC35G2, SLC39A1, SLC48A1, SLC4A2, SLC5A3, SLC60A1, SLC6A17, SLCO3A1, SLITRK2, SLX9, SMAD2, SMC5, SMIM10L2B, SMIM11, SMIM15, SMIM18, SMIM26, SMIM30, SMURF1, SND1, SNN, SNTB1, SON, SOSTDC1, SOWAHA, SP3, SPACA6, SPARCL1, SPATA31G1, SPIN3, SPOCK1, SPRYD3, SPTSSB, SPTY2D1, SRP72, SRPRB, STIP1, STK36, STOX1, STT3B, SUMO3, SUN1, SURF4, SV2A, SVIP, SVOP, SWI5, SYAP1, SYT12, SYT3, SZT2, TACC1, TAF5, TAFA1, TAFA2, TAFA5, TALDO1, TANGO2, TAPT1, TASOR, TBL3, TCEAL1, TCEAL2, TCEAL3, TCEAL8, TCHP, TDRD7, TEAD1, TERF2IP, TET3, TFDP1, TGIF1, TGOLN2, THAP11, THEMIS, TIAL1, TIMM17B, TINCR, TIPARP, TLN2, TMED10, TMEM116, TMEM120B, TMEM121B, TMEM126A, TMEM129, TMEM130, TMEM132D, TMEM141, TMEM167A, TMEM167B, TMEM170A, TMEM170B, TMEM178B, TMEM183A, TMEM184C, TMEM198, TMEM200B, TMEM200C, TMEM233, TMEM250, TMEM63C, TMEM94, TMTC1, TMX2, TNIK, TOB2, TOMM20, TOMM7, TOP1, TOR1AIP2, TOX, TPM3, TPP2, TPPP, TPRN, TPT1, TRAF6, TRAPPC9, TRIM27, TRIM33, TRMT61A, TRRAP, TSC22D2, TSC22D4, TSHZ1, TSN, TSPAN33, TSPAN7, TSPYL1, TSPYL2, TSTD1, TTC7B, TUB, TUBB3, TUBGCP4, TUG1, TYW2, UBALD2, UBB, UBC, UBE2E3, UBE2N, UBE2O, UBE2V2, UBL5, UBQLN2, UBXN7, UCK1, UCK2, UNC13B, UPF2, UPP1, URM1, USP19, USP25, USP47, USP7, UTP4, VAT1L, VCF2, VDAC1, VDAC2, VOPP1, VPS13A, VPS16, VWC2, VWC2L, WDFY3, WDR17, WDR19, WDR74, WDR82, WIPI2, WNT7A, WSB2, XPO6, XRCC6, ZBED5, ZBTB20, ZBTB21, ZBTB22, ZBTB35, ZBTB4, ZBTB40, ZBTB44, ZC3H6, ZCCHC18, ZDBF2, ZDHHC13, ZDHHC5, ZDHHC9, ZER1, ZFAND3, ZFP91, ZFTA, ZMAT1, ZMYM3, ZNF10, ZNF135, ZNF143, ZNF197, ZNF235, ZNF24, ZNF256, ZNF26, ZNF260, ZNF273, ZNF3, ZNF316, ZNF318, ZNF333, ZNF354C, ZNF383, ZNF398, ZNF420, ZNF43, ZNF441, ZNF469, ZNF471, ZNF483, ZNF486, ZNF507, ZNF511, ZNF521, ZNF525, ZNF555, ZNF562, ZNF569, ZNF579, ZNF584, ZNF611, ZNF616, ZNF624, ZNF652, ZNF662, ZNF664, ZNF678, ZNF692, ZNF704, ZNF71, ZNF747, ZNF75D, ZNF770, ZNF780A, ZNF805, ZNF84, ZNF844, ZRSR2, ZSCAN26

Column: aau4139_Table_S2.xlsx-CMCFinalOut-Unnamed_71
Caption: Table S2
Genes (890): ABCA1, ABCA10, ABCA3, ABCB9, ABCD2, ABCE1, ABR, ACAA2, ACAD9, ACADSB, ACSM5, ACSS1, ADAM9, ADGRA1, ADH1B, AFF1, AFG3L2, AIFM3, AKAP19, ALCAM, ALDOA, ALPL, ALS2CL, AMFR, AMZ2, ANAPC1, ANAPC7, ANGPT1, ANKRD13D, ANKRD29, ANKRD34C, ANKRD40, ANO6, ANXA6, AP1G2, AP1S2, AP3S1, AP3S2, APBB2, APLN, APOO, ARF4, ARFGAP3, ARHGAP39, ARHGEF9, ARID5B, ARK2N, ARL4C, ARL5B, ARL6IP1, ARLN, ARMH3, ASB7, ASB8, ASPDH, ATAD2, ATMIN, ATP2B2, ATP5MC1, ATP5MF, ATP5MK, ATP5PF, ATP5PO, ATP6AP2, ATP6V0E2, ATP6V1B2, ATXN7L3B, BACE1, BAG5, BAP1, BCAP31, BLOC1S2, BMI1, BMPR2, BOK, BORCS8, BRD10, BRINP3, BRMS1, BRPF1, BTBD6, BTBD8, BTRC, C12orf76, C14orf119, C14orf132, C18orf32, C1QL3, C1orf115, C1orf122, C1orf52, C20orf96, C21orf91, C2CD4D, C3orf70, CACNA1E, CACNA2D1, CADM2, CALCOCO2, CALM1, CALM3, CAMK1D, CAPRIN1, CASP3, CBX6, CCDC112, CCDC117, CCDC138, CCDC191, CCDC30, CCDC85C, CCNF, CCT5, CCT7, CCT8, CD2BP2, CDC26, CDH18, CDK12, CDK5R1, CDS1, CEBPD, CENATAC, CENPX, CERKL, CFAP410, CFAP91, CFDP1, CHD2, CHD3, CHID1, CHMP1B, CHRNB2, CHST1, CIPC, CKAP5, CKMT1B, CLASP2, CLK2, CLK3, CLTC, CMTM4, CNDP1, CNIH4, CNTN4, COA4, COA5, COMMD7, COPB2, COPG1, COPS9, COX5A, CPLANE1, CPLX2, CPNE9, CPT1C, CRACDL, CRELD1, CRELD2, CRIM1, CSNK1E, CSNK2B, CTBP1, CTNNB1, CTNND1, CTXN3, CXCL14, CXXC5, CYBC1, CYCS, CYP4X1, CYRIB, DAG1, DAPK1, DCHS1, DCTN5, DCUN1D3, DDAH2, DDB1, DDI2, DDN, DDX42, DDX46, DENND11, DENND1B, DEPP1, DHX16, DHX36, DHX9, DIPK1C, DIRAS2, DLGAP1, DMXL1, DNAH14, DNAJB1, DNAJC21, DNM3, DOK6, DOLPP1, DPY19L3, DRG1, DVL3, DYRK1A, E2F6, EEIG1, EFCAB14, EIF1AX, EIF3M, EIF4A1, EIF4A2, EIF6, ELAVL4, EMILIN3, EPB41, EPHB3, EPM2AIP1, ERBB4, ERCC6L2, ERO1A, ESRRG, EVL, EWSR1, EXOC4, FAM131A, FAM131B, FAM169A, FAM216A, FAN1, FANCB, FASTKD2, FBXL7, FBXO11, FBXO34, FBXO8, FEM1B, FHIP2A, FIS1, FITM2, FKBP2, FLII, FMN1, FNDC5, FOCAD, FRMD5, FRMPD4, FRS2, FSTL5, FTH1, FYB2, GABBR2, GABPA, GABRA5, GADD45G, GAK, GALNT11, GALNT2, GART, GAS2L1, GATD1, GBA1, GDI1, GET1, GET3, GIGYF2, GJA1, GNAQ, GNG7, GNL1, GOLGA2, GOLGB1, GPAA1, GPN1, GPR176, GPR88, GPX1, GRIA1, GRIN3A, GRK5, GSPT2, GTF2A1, GTF2E2, GUCY1A1, GXYLT2, H2AZ1, H3-3A, H4C3, HARS1, HDAC3, HELZ, HEPACAM, HES4, HEXA, HGS, HIBCH, HINT1, HMGB2, HNRNPA0, HNRNPAB, HNRNPH1, HOMER1, HOPX, HPRT1, HR, HS2ST1, HS3ST4, HSF1, HSP90B1, HSPA4, HSPA4L, HYCC2, IBA57, ICA1L, IDNK, IFT122, IGFBP6, IGSF22, ILRUN, IMP3, ING2, INKA2, INO80E, INPP5F, INTS5, INTU, IPO9, IRF2BP2, ISY1, ITPKB, ITSN2, JMJD1C, JMJD7-PLA2G4B, JPH3, JUN, KBTBD11, KCNA2, KCNAB1, KCNC2, KCND2, KCNH5, KCNJ3, KCNK9, KCNS2, KCTD12, KCTD18, KIAA1143, KIAA1586, KIF11, KIFC2, KLHL15, KLHL21, KLHL25, KLHL26, KLHL32, KLHL8, KLK7, KRABD4, KRT10, KRT222, L3HYPDH, LAMB2, LAMB3, LARP6, LASP1NB, LDB1, LEO1, LHFPL2, LHFPL3, LHFPL4, LIN54, LINGO2, LMAN2, LMLN, LMTK2, LONP1, LOXHD1, LRRC34, LRRC4, LRRC8D, LSM10, LUZP2, LY6H, LYNX1, LYRM7, LZTFL1, MACO1, MAGEH1, MAGI2, MAGOH, MAN1A2, MAN2A2, MAP3K10, MAP3K11, MAP4K2, MAPK1IP1L, MAPT, MARCHF5, MARF1, MARS1, MBNL1, MCHR2, MCMBP, MCRIP1, MCTP1, MEA1, MEAF6, MECP2, MED14, MED21, MERTK, METTL9, MFAP3L, MFF, MGAT5B, MIB2, MICAL3, MIER3, MIF, MIOS, MKRN1, MLLT11, MLST8, MNMIP1, MOAP1, MOB1B, MOCS2, MORC3, MOSMO, MPHOSPH8, MRPL1, MRPL20, MRPL39, MRPS16, MRTFB, MSANTD4, MSL1, MSL2, MTM1, MTURN, MVB12B, MYL6B, MYO10, MYO18A, MYRIP, NAA20, NAA38, NALF1, NAP1L4, NAP1L5, NBEA, NBR1, NCEH1, NDRG2, NDST2, NDUFA11, NDUFAF6, NDUFB1, NDUFB6, NDUFS4, NDUFS6, NEGR1, NELFE, NEURL1B, NEUROD1, NFIB, NHLRC2, NKIRAS1, NMB, NMNAT2, NOL7, NOL9, NOLC1, NOP9, NOS1AP, NOSIP, NPTXR, NPY1R, NQO1, NR3C2, NRBP2, NRXN1, NSD1, NT5DC1, NTRK2, NUDT9, NXPH3, OBI1, OGA, OPCML, OSBPL1A, OST4, OTOGL, OTUD3, OXSR1, PA2G4, PACS2, PAFAH1B2, PAK2, PAQR3, PAQR8, PARD3, PCBP2, PCDH9, PCDHAC2, PCDHGA10, PCLO, PCSK1, PDCD4, PDCD6IP, PDE4B, PDE6D, PDE7B, PDIK1L, PDP1, PDZD8, PEG10, PEG3, PEX10, PEX2, PEX26, PFDN6, PGAM1, PGAP1, PGP, PHYHIP, PI4K2A, PIK3R4, PITPNC1, PKDCC, PLAAT3, PLCB1, PLCXD2, PLEKHM3, PLPP2, PLPP3, PLPP6, PMPCA, PNMA2, PNMA8B, PNRC1, POLE3, POLR2A, POLR2K, POLR2M, POMK, POP7, POU3F3, PPIA, PPID, PPM1K, PPP1R26, PPP2R2A, PPP4R2, PPTC7, PRKCA, PRKDC, PRKRA, PRNP, PRPF39, PRPF40A, PRPS1, PRPSAP2, PSAP, PSD2, PSENEN, PSMB4, PSMC2, PSMC3, PSMD1, PSMD12, PSMD2, PTAR1, PTCHD4, PTDSS1, PTPN9, PTTG1, R3HDM2, RABEP2, RACK1, RAD21, RAF1, RALGAPB, RALYL, RANBP2, RBM11, RBM12, RBM12B, RBM33, RBMS1, RBMX2, RCAN2, RCC1, RELL1, REPS1, RESF1, RETREG1, REV1, RHOB, RIN1, RNASEH1, RNF152, RNF169, RNF25, RNF34, RNF41, RNF5, RNPC3, RNPS1, ROM1, RPA2, RPL17, RPL37A, RPL38, RPL4, RPL8, RPP25L, RPRD2, RPS19BP1, RPS3A, RSPRY1, RTL5, SAMD12, SAMD5, SAP30, SATB1, SBF2, SCN2B, SCN3B, SDAD1, SDC3, SELENOP, SEPTIN2, SEPTIN5, SEPTIN8, SERTAD2, SERTM1, SETD3, SETDB2, SEZ6L2, SF1, SF3B3, SFXN4, SGMS1, SGPL1, SH2D5, SH3BGRL2, SH3GLB2, SHISA5, SHROOM2, SIK2, SLC25A20, SLC25A22, SLC25A4, SLC27A4, SLC35A4, SLC3A2, SLC5A3, SLC6A5, SLC71A1, SLC9A9, SLITRK1, SLITRK2, SMARCC2, SMC5, SMIM10L2A, SMIM15, SMIM45, SMURF1, SNRK, SNX2, SNX27, SOD1, SOWAHA, SOX1, SP1, SP3, SPOCK1, SPPL2A, SPRY4, SPTSSB, SRP68, SRSF1, SRSF10, SRSF2, SSNA1, ST8SIA3, STAT5B, STK38L, STMP1, STOML2, STOX1, STT3B, STUM, STX5, STXBP5L, SUCLG1, SUPT4H1, SUZ12, SVIP, SVOP, SYNJ1, SYNJ2BP, SYNPO, SYT11, SYT12, TACC1, TAF5L, TAFA2, TAGLN3, TALDO1, TANC2, TANGO2, TAPT1, TAX1BP3, TBC1D31, TBK1, TBL1XR1, TCAF1, TCAIM, TCEA2, TCEAL1, TCF4, TCTN1, TCTN3, TEAD1, TECPR1, TECPR2, TENM3, TET2, TFDP1, THAP2, THBS2, TIGD2, TLCD1, TMED10, TMED4, TMEM120B, TMEM130, TMEM145, TMEM167A, TMEM170A, TMEM178B, TMEM183A, TMEM198, TMEM203, TMEM208, TMEM229B, TMEM235, TMEM237, TMEM250, TMEM254, TMEM266, TMEM278, TMEM70, TMEM81, TMEM9, TMEM9B, TMSB4X, TMT1A, TMX3, TNKS, TNRC18, TOB2, TOPORS, TOX, TP53I11, TRAF6, TRANK1, TRAPPC2, TRAPPC2B, TRAPPC2L, TRERF1, TRIM44, TRIM66, TRIM68, TRIQK, TRMT112, TRNP1, TRUB2, TSC22D2, TSC22D3, TSC22D4, TSEN15, TSN, TSPYL2, TSPYL4, TSR2, TSSC4, TTBK1, TTC39B, TTYH1, TUB, TUFM, TUFT1, TUNAR, UBA1, UBALD2, UBB, UBE2H, UBE2N, UBQLN2, UBQLN4, UBR4, UPF2, UQCR10, UQCRC2, UQCRQ, URM1, USP12, USP9X, VARS1, VCF2, VDAC1, VDAC2, VKORC1L1, VMA21, VPS13A, VPS16, VPS39, VSNL1, VSTM2A, WASHC2C, WASHC5, WDR19, WNT7B, WSB2, WSCD1, XPC, XPOT, YIPF5, YJEFN3, YWHAB, ZBED6, ZBED8, ZBTB10, ZBTB18, ZBTB34, ZBTB38, ZBTB44, ZBTB6, ZBTB7A, ZDBF2, ZDHHC17, ZDHHC5, ZFP36L1, ZFP62, ZFPM2, ZFYVE9, ZGPAT, ZIK1, ZMAT2, ZMYM6, ZNF10, ZNF134, ZNF140, ZNF180, ZNF197, ZNF24, ZNF260, ZNF273, ZNF283, ZNF35, ZNF383, ZNF385D, ZNF398, ZNF420, ZNF470, ZNF512, ZNF512B, ZNF518A, ZNF546, ZNF555, ZNF562, ZNF566, ZNF568, ZNF571, ZNF596, ZNF609, ZNF652, ZNF664, ZNF675, ZNF688, ZNF700, ZNF708, ZNF736, ZNF799, ZNF84, ZNF892, ZSCAN26, ZSWIM1, ZXDA

Column: aau4139_Table_S2.xlsx-CMCFinalOut-Unnamed_73
Caption: Table S2
Genes (845): AASDHPPT, ABCA1, ABCA5, ABCA9, ABCG1, ACADSB, ACOT11, ACSS1, ACTG1, ADGRA1, ADIPOR1, AGL, AIDA, AIFM3, AK9, ALDH6A1, ALDOA, ALKBH2, AMER2, AMFR, AMIGO1, ANKRD46, ANO4, ANXA6, AP1G1, AP2A1, AP2M1, AP3S1, AP5Z1, APOD, APOL6, APOO, AQP1, AQP4, AR, ARF4, ARFGAP2, ARFIP1, ARHGAP35, ARHGEF40, ARIH1, ARL6IP1, ARMCX4, ARNT2, ARPC1A, ARPC5L, ARSI, ASAP2, ASPDH, ASPH, ASTN1, ATG4B, ATG7, ATL3, ATP5MC3, ATP5MK, ATP5PF, ATP5PO, ATP6AP2, ATP6V1E1, ATP6V1G2, ATXN1L, ATXN2, AZIN1, B2M, B3GAT3, B3GLCT, B3GNT2, B4GALT5, B4GAT1, BACE1, BAIAP2, BCL2, BCL2L2, BCOR, BCR, BET1L, BICDL1, BLCAP, BMI1, BMPR2, BRD3OS, BRF1, BTBD10, BTBD3, C14orf132, C19orf81, C1QTNF4, C2orf72, C4orf46, C6orf120, CA4, CABP1, CACNA1A, CACNA1E, CADM3, CALM3, CAMK2D, CAPN2, CAPS2, CAPZA2, CASTOR1, CBS, CCBE1, CCDC117, CCDC174, CCDC186, CCDC57, CCDC66, CCDC71L, CCDC85C, CCK, CCNL2, CCT3, CCT5, CD2BP2, CDC123, CDC42EP3, CEND1, CEP120, CEP95, CETN2, CFAP251, CHCHD1, CHIC1, CHMP4A, CHMP7, CHP1, CHRNA7, CHRNB2, CKMT1B, CLASP2, CLEC3B, CLMN, CLTB, CMSS1, CMTM5, CNBP, CNKSR2, COA5, COL24A1, COL5A2, COPB2, COPS9, COX19, COX6B1, CPLANE1, CPNE7, CPT2, CREB3L2, CREG2, CSF2RA, CSNK1G1, CTBP1, CTNNBIP1, CTNND2, CTXN3, CUL5, CXXC5, CYB561D1, CYB5R2, DAP3, DAZAP2, DCLK2, DCTN5, DDB1, DDI2, DDN, DDX42, DENND2B, DENND4A, DENND4B, DFFA, DGKB, DGKZ, DHX9, DIAPH3, DISP3, DIXDC1, DLG4, DMAC1, DNAJB1, DNAJB2, DNAJC18, DNAJC21, DNAJC5G, DOCK5, DOLPP1, DPF2, DPF3, DPYD, DRAP1, DRD1, DRG1, DSEL, DUSP7, DYNC1H1, DYRK1A, DZIP3, E2F6, EBLN2, ECI2, EID1, EID2, EIF3H, EIF3K, EIF4A3, EIF4EBP2, EIF5A2, ELAVL4, EMC10, ENTPD4, EPM2AIP1, ETF1, EWSR1, EXOSC6, FAM120C, FAM131A, FAM171A1, FAM181B, FAM229B, FAM3C, FAM43B, FAT3, FAU, FBLN7, FBN1, FBXO32, FBXO41, FIS1, FKBP2, FLRT2, FN3K, FNDC9, FOXO4, FPR1, FRMPD4, FSIP1, FTH1, GABARAP, GABBR1, GABRA2, GAN, GAREM2, GATM, GDI1, GEMIN6, GET3, GJC2, GK5, GLDC, GLRX, GLRX5, GMPS, GNE, GNG10, GNG2, GNG3, GNG4, GNL3, GOLGB1, GOLM2, GPATCH4, GPATCH8, GPR137C, GPR21, GPR22, GPR26, GPRASP2, GPRIN3, GRAMD2B, GRB2, GREM2, GRID2, GRINA, GRM1, GTF2E2, GTF3C6, GTPBP6, GXYLT2, H1-2, H1-4, H2AC6, H2BC12, H2BC15, H2BC18, H4C3, HACD2, HACD4, HAPSTR1, HAUS3, HAUS6, HCLS1, HDAC11, HDGFL3, HELZ, HGS, HINT1, HLCS, HMGN2, HNRNPA0, HNRNPAB, HNRNPF, HNRNPK, HS3ST4, HS6ST2, HSBP1, HSD17B12, HSPA14, HSPA1A, HSPA4, HTT, IER2, IFT140, IGFBP6, IKBIP, IL1RAP, ILRUN, IMPDH2, INA, INTS6L, IRF2BP2, IRS2, ISCA2, ITPR1, IWS1, JAKMIP2, JDP2, JTB, JUN, JUP, KALRN, KANK2, KAT5, KBTBD11, KBTBD3, KCND3, KCNJ11, KCNJ14, KCNJ4, KCTD18, KCTD2, KCTD7, KDM2A, KIAA1143, KIF5C, KLF13, KLF15, KLHDC2, KLHDC8B, KLHL21, KLHL28, KLHL32, KSR2, KYAT1, LAGE3, LAMB3, LAMTOR4, LBHD1, LCOR, LDLRAD4, LGR4, LHFPL4, LMAN2, LONRF2, LRBA, LRRC45, LRRC55, LSM1, LSM6, LTBP3, LY6H, LYNX1, LZTFL1, MAFK, MAGEF1, MAGOH, MAN1A2, MAOA, MAP7D2, MAPK11, MARCHF5, MATCAP1, MBD6, MBP, MCMBP, MED19, MED27, METTL9, MEX3D, MFF, MGA, MGAT5, MICAL3, MICOS13, MICU2, MIER3, MIMS1, MLLT11, MOB1B, MPDU1, MPPE1, MRPL13, MRPL14, MRPL20, MRPL23, MRPL33, MRPL36, MRPL49, MRPL9, MRPS11, MRPS18B, MRPS6, MSI2, MSRA, MT1M, MT1X, MTCL1, MTSS1, MVB12B, MYL6B, MYO1C, MYRIP, MYT1L, MZT1, N4BP2L2, NAA15, NAA20, NADSYN1, NAE1, NAP1L2, NAPEPLD, NBEA, NCOA6, NCOR2, NCSTN, NDUFA12, NDUFA7, NDUFAF8, NDUFB1, NDUFS3, NECTIN3, NETO1, NETO2, NEU1, NEUROD2, NF1, NF2, NKAPD1, NOC3L, NOLC1, NPM2, NR1D2, NR2F2, NRXN1, NT5M, NUDT11, NUDT21, NUP153, NUP62, OBSCN, ODAD4, OGDHL, OGT, OPA1, OPCML, OST4, OSTC, OTUB1, OXSR1, PABPC5, PACS2, PAIP1, PAK2, PBX1, PCBP1, PCDHGA4, PCDHGC5, PCGF3, PCP4, PCSK1, PCYT2, PDCD6, PDE6D, PDIK1L, PDPN, PDSS2, PDXP, PER1, PEX19, PEX2, PGAM5, PGBD4, PGBD5, PHB2, PHF2, PHIP, PHOSPHO1, PHYHIP, PI15, PIGN, PKIA, PLA2G6, PLAAT3, PLCL2, PLXNB3, PNMA3, PNMA8A, PNMA8B, POLR2G, POLR2L, POMK, POU3F3, POU6F1, PPA1, PPP1CB, PPP1R14C, PPP1R15B, PPP1R8, PPP3R1, PPTC7, PRDX3, PRKAG1, PRKCA, PRKCE, PRKD1, PRKDC, PRPF40A, PRPS1, PRPSAP1, PRRT2, PSENEN, PSMD12, PSMD2, PSME3IP1, PTAR1, PTCH1, PTDSS1, PTMA, PTMS, PTP4A2, PTPN11, PYCR1, QRICH1, RAB11B, RAB14, RAB39A, RAD17, RAD21, RAD54B, RALGAPB, RALGDS, RANBP17, RAP1GDS1, RAP2B, RASGEF1A, RBIS, RBM47, RBPJ, RCAN2, RCC2, RDH14, RGL1, RGMB, RGS14, RIC8A, RIMS2, RIOX2, RMP64, RNF103, RNF145, RNF182, RNF41, RNPS1, RPAP2, RPL11, RPL14, RPL37A, RPL41, RPS19BP1, RPS29, RPS6KL1, RSL1D1, RSRC1, RTL5, RUSC2, RUVBL2, RXFP1, RXRB, S100B, S1PR5, SACM1L, SAFB, SALL3, SATB1, SCARB2, SCG5, SCN3B, SCN8A, SDC3, SDHAF3, SEC24B, SEC24C, SELENOW, SEPTIN5, SEPTIN8, SETD2, SF1, SF3A3, SGCB, SH2D1B, SH3BGRL2, SHC1, SHOC1, SHTN1, SIPA1L1, SIRPA, SIVA1, SKIDA1, SLC24A2, SLC25A25, SLC25A28, SLC25A6, SLC29A4, SLC35C1, SLC39A10, SLC4A2, SLC5A3, SLC6A17, SLC71A1, SLFN5, SLIT1, SLITRK1, SLITRK4, SLITRK5, SMAD2, SMIM15, SMOC1, SNN, SNRNP48, SNTB2, SNX33, SNX7, SOCS6, SOX11, SP1, SP3, SPACA6, SPIRE1, SPTAN1, SPTSSB, SQSTM1, SRGAP3, SRP14, SRP68, SRP72, SRPRB, SRRM3, SRSF10, ST6GALNAC6, STAM, STAT5B, STEAP2, STK38L, STK40, STMN3, STRBP, SUPT5H, SVOP, SYNC, SYNJ1, SYS1, TACC1, TADA3, TAFA2, TANC2, TAS2R31, TBC1D10B, TBC1D16, TBC1D31, TBK1, TBL1XR1, TCEA1, TCEA2, TCEAL1, TCTN1, TECPR1, TECPR2, TENT2, TET2, THAP11, THAP2, THAP7, THBS1, THEMIS, TIAL1, TINCR, TIPARP, TIPE1, TK2, TMA7, TMBIM6, TMED9, TMEFF1, TMEM120B, TMEM121B, TMEM123, TMEM151B, TMEM161B, TMEM167A, TMEM170B, TMEM179, TMEM203, TMEM216, TMEM229B, TMEM233, TMEM237, TMEM256, TMSB4X, TNKS, TOMM20, TOMM5, TOMM70, TOP1, TOPBP1, TOX, TPPP, TRA2A, TRAPPC5, TRAPPC6B, TRAPPC9, TRIM27, TRMT9B, TRPM2, TRUB1, TSC22D2, TSC22D4, TSPAN31, TSPYL1, TSPYL2, TSPYL4, TUBGCP3, TUG1, TXNDC5, TYW2, UBE2E2, UBE2E3, UBE2H, UBE2N, UBL7, UBN2, UBQLN2, UBXN7, UGT8, UNC119B, UQCRB, UQCRFS1, UQCRQ, URM1, USP38, USP39, USP47, USP54, USP7, VIRMA, VPS13A, VPS8, VSTM2B, VTI1A, VXN, WDFY3, WDR17, WIF1, WNT10B, WSB2, XKR7, XPC, XPO7, XPOT, XRCC6, XTBD1, YEATS2, YJEFN3, YPEL2, YTHDF2, YWHAQ, ZBTB18, ZBTB39, ZBTB4, ZBTB44, ZBTB6, ZDHHC16, ZDHHC17, ZDHHC20, ZDHHC22, ZFP91, ZFTA, ZHX1, ZIK1, ZKSCAN5, ZMAT4, ZMYM3, ZNF121, ZNF134, ZNF143, ZNF148, ZNF157, ZNF253, ZNF282, ZNF285, ZNF30, ZNF32, ZNF334, ZNF33A, ZNF420, ZNF440, ZNF441, ZNF442, ZNF48, ZNF487, ZNF493, ZNF512B, ZNF513, ZNF518A, ZNF521, ZNF527, ZNF528, ZNF565, ZNF567, ZNF605, ZNF607, ZNF618, ZNF641, ZNF652, ZNF654, ZNF708, ZNF71, ZNF740, ZNF770, ZNF789, ZNF829, ZNF844, ZNF91, ZNRF2, ZNRF3

Column: aau4139_Table_S2.xlsx-CMCFinalOut-Unnamed_75
Caption: Table S2
Genes (775): A2M, AASDHPPT, ABCB10, ABCE1, ACAD8, ACE, ACER2, ACTG1, ADAMTSL1, ADAMTSL2, ADARB2, ADCY6, ADGRV1, AFMID, AGPAT3, AGPAT5, AHCYL1, AIF1, AJAP1, ALCAM, AMER3, AMFR, AMN1, ANGEL2, ANKFY1, ANKRD33B, ANKRD49, ANKS1B, ANXA6, AP2A2, AP3M1, AP3S1, AP3S2, APOO, ARFIP2, ARHGAP42, ARHGDIG, ARHGEF37, ARIH1, ARL10, ARL2, ARL4C, ARL6IP6, ARPIN, ASCL1, ASPH, ASPNAT, ASXL3, ATG4B, ATG7, ATL1, ATMIN, ATOH8, ATP2B2, ATP5MF, ATP5MG, ATP5PD, ATP6V1G2, ATR, ATXN7L3B, AXIN2, B3GALNT1, B4GALNT4, BAG5, BANP, BAP1, BBLN, BBS5, BCL2L1, BEGAIN, BICD2, BLCAP, BLOC1S2, BLOC1S5, BMERB1, BORCS8, BRD3, BRI3BP, BRICD5, BROX, BRWD3, BTD, C12orf75, C1GALT1C1, C2CD4D, C2orf69, C3orf38, C3orf80, C4A, C5orf24, C6orf120, CACNA1E, CACUL1, CADM2, CALM1, CAMTA1, CCDC138, CCDC25, CCDC43, CCSAP, CCT3, CCT5, CCT6A, CD163, CD2BP2, CDK5R1, CDK5R2, CEBPG, CEP295, CERKL, CFAP251, CFAP410, CFAP418, CFL1, CHAMP1, CHCHD7, CHMP1B, CHPF, CHRM2, CHST15, CHUK, CLEC2L, CLK3, CLPX, CLTC, CMIP, CMTM5, CNP, COPB1, COPB2, COPS8, COX6C, CPNE4, CPSF2, CRIM1, CRK, CRTAP, CSNK1E, CSNK1G3, CSNK2B, CSRP1, CTDSP2, CTNNB1, CTSF, CXADR, CYGB, DAAM2, DACT3, DAG1, DBNDD2, DCTN1, DCTN5, DDAH1, DDB1, DDX42, DENND1B, DENND2C, DENND5A, DGKI, DHX30, DLAT, DLC1, DLGAP1, DMD, DMRTA1, DNAH17, DNAJC18, DNAJC24, DNER, DNM3, DOCK11, DONSON, DPM3, DPYD, DSCAML1, DSEL, DVL3, DYNC1H1, DYNC1I1, DYNLL2, DYRK3, DZIP3, E2F6, ECHS1, EDIL3, EEIG2, EHMT2, EID1, EID2, EIF3K, EIF6, EMC10, EPHA10, EPHB3, ERI2, ESD, EWSR1, EXOC3, EXOSC4, FAAP100, FADS6, FAM120C, FAM169A, FAM177A1, FAM217B, FAM43B, FANCB, FAT4, FAU, FBXO28, FBXO45, FCHO2, FFAR4, FIGN, FIS1, FKBP2, FLI1, FMN1, FNBP1, FNIP1, FOXN2, FOXO4, FRMD5, FRRS1L, FZD1, GABPA, GALNT11, GDI1, GID4, GJC2, GM2A, GMPS, GNA13, GNE, GNG12, GNG2, GNL1, GNS, GOLGB1, GOLIM4, GPAA1, GPATCH8, GPD1L, GPR158, GPRASP1, GPRASP2, GPRASP3, GPRIN1, GPT, GPX4, GRIN2A, GSTK1, GSTO1, GTF3C6, H2AX, H4C11, HAPSTR1, HAUS7, HDAC11, HDAC3, HECTD4, HELZ, HEPACAM, HEXA, HIGD1A, HMG20A, HMGB2, HNRNPAB, HNRNPH1, HSP90B1, HSPA14, HSPA4, HSPA4L, HTR1F, IARS1, IFITM10, IFT140, IFT172, IL34, IMP3, INPP1, IPO7, IPO9, IRAK1, IRGQ, ITGA9, ITPKA, JAK1, JAKMIP3, JRK, JUN, KBTBD2, KBTBD6, KCNA4, KCND3, KCNQ5, KCNS2, KIAA0232, KIF5B, KIF5C, KIFBP, KLHL11, KLHL15, KLHL21, KMT5A, KPNA5, L3MBTL1, L3MBTL4, LBH, LDB2, LDHA, LENG8, LHFPL3, LIG4, LMBRD2, LONRF2, LONRF3, LOXHD1, LPL, LRP12, LRRC3B, LRRC55, LRRN3, LSM14A, LTBP3, LURAP1, LYNX1, LYRM4, MACIR, MACROD2, MAFG, MAGED1, MAK16, MALT1, MAMDC4, MAN1A2, MAN2A2, MAP9, MARCHF5, MARS2, MATCAP1, MBD6, MBP, MCRIP1, MCTS1, MEAF6, MEGF11, METTL6, MFSD12, MGA, MGAT4C, MIB2, MICOS10, MIGA1, MIMS1, MMP16, MMP17, MOAP1, MORF4L1, MPHOSPH8, MPP7, MRAS, MRFAP1L1, MRPL20, MRPL42, MRPS22, MRPS23, MSANTD4, MSL1, MTFP1, MVB12B, MYO18A, MZT1, NACAD, NAP1L2, NBEA, NBR1, NCK1, NCOR2, NCR3LG1, NCSTN, NDUFA12, NDUFAF3, NDUFV1, NDUFV2, NEURL4, NEXN, NF2, NFIB, NHLRC3, NHSL2, NICOL1, NOL7, NOP9, NPL, NPM1, NPTX1, NR2C2, NR2F1, NSG1, NSG2, NSMCE1, NSMF, NSUN3, NTAQ1, NTNG2, NTSR2, OGDHL, OPA1, OTOGL, OTUB1, P2RY1, P4HTM, PACS1, PACS2, PAK2, PAM, PAPPA, PARM1, PCMT1, PCMTD1, PCNT, PCSK1, PDE4DIP, PDE6D, PDE7A, PDE7B, PDSS2, PDZD8, PEG10, PELI1, PER1, PEX11B, PEX2, PEX26, PFDN2, PGAM5, PGRMC2, PHB2, PHF6, PI4K2A, PI4KA, PIF1, PIP5K1C, PJA1, PKIG, PKNOX2, PLA2G6, PLCXD2, PLEKHM3, PLPP7, PLRG1, PLXDC1, PLXNB2, PMP2, PMPCA, PNMA2, PNPLA2, POLR2M, POU3F3, PPARA, PPID, PPM1K, PPME1, PPP1CC, PPP1R21, PPP2R1B, PPP2R2B, PPP4R2, PRDX3, PRELP, PRKAR1B, PRKCD, PRKD1, PRKG1, PRMT9, PRPF40A, PRRC2A, PRRT2, PSAP, PSD3, PSENEN, PSMA1, PSMD1, PSMD2, PSMD4, PSME3IP1, PSMG1, PSMG3, PTK2, PTMA, PTPRT, PTTG1IP, PYGO2, R3HDM2, RAB12, RAB31, RAB39A, RALGAPA2, RAMAC, RAPH1, RBIS, RBM12B, RBMX, RCAN2, RCC2, RELL1, RESF1, RIC8A, RIN1, RNF103, RNF139, RNF144A, RNF150, RNF169, RNF220, RNF5, RPL10A, RPL35A, RPL36A, RPL38, RPL39, RPL41, RPLP2, RPN1, RPRML, RSPH9, RSPO2, RTL10, RTL6, RTN1, RTTN, RUSC2, RYK, RYR2, SALL3, SAMD12, SART1, SCAI, SCAMP5, SCAND3, SCARA3, SCARB2, SCCPDH, SCN2B, SCN3A, SCN8A, SCN9A, SCRN1, SDC2, SDC3, SDHC, SEC24C, SELENOH, SEMA6B, SENP2, SEPTIN5, SEPTIN8, SERPINI1, SERTM1, SF3A3, SF3B5, SFMBT2, SGCB, SGMS1, SH3BGRL2, SH3BP5, SH3BP5L, SH3RF3, SHISA5, SHISA7, SKIC3, SKIDA1, SLC13A3, SLC16A7, SLC25A6, SLC35A4, SLC35B4, SLC35F3, SLC36A4, SLC38A9, SLC41A1, SLC6A20, SLIT1, SLIT3, SLITRK1, SLITRK2, SLX9, SMAD3, SMIM10L2B, SMIM29, SMIM45, SNRNP25, SNX33, SOCS6, SOSTDC1, SOWAHA, SPINDOC, SPIRE2, SPOCK3, SPOUT1, SPPL3, SPTBN4, SPTSSA, SPTSSB, SPTY2D1, SQSTM1, SRC, SRPRA, ST18, STAMBP, STIP1, STK38L, STMP1, STRBP, STUM, STYX, SUCLG1, SUCLG2, SUGT1, SYN2, SYNC, SYNPO, SYT3, TBCA, TBL1XR1, TCAF1, TCAIM, TCEAL2, TCF4, TEF, TGFBR3L, THAP12, THAP2, THBS2, TK2, TLE1, TLK1, TLK2, TM2D3, TMCO1, TMED3, TMEM129, TMEM141, TMEM145, TMEM151B, TMEM169, TMEM170B, TMEM178B, TMEM182, TMEM184C, TMEM219, TMEM222, TMEM229B, TMEM250, TMEM256, TMEM259, TMEM266, TMEM278, TMEM39A, TMEM64, TMEM67, TMEM69, TMEM70, TMEM94, TMTC2, TMX2, TMX3, TNIK, TOMM70, TOPBP1, TOR1AIP2, TPCN1, TPP1, TPRN, TRAIP, TRAK1, TRAPPC2L, TRAPPC9, TRIM33, TRMT61A, TRUB1, TSC22D3, TSN, TSPYL2, TSPYL5, TSSC4, TTC14, TTC4, TTYH1, TUBB, TUNAR, TWF1, TXNRD1, UBE2F, UBE2H, UBE2J1, UBE2J2, UBXN2B, UCHL1, UGP2, UHMK1, UNC5D, UPP1, UQCR10, UQCRFS1, USP39, USP47, UVRAG, VAMP2, VAT1L, VCF2, VDAC1, VOPP1, VPS25, VSNL1, VWA3A, WDFY3, WIPF2, WIPI2, WNK3, WSB2, WWC2, XTBD1, YJEFN3, YOD1, YPEL4, YTHDF2, YTHDF3, ZBED1, ZBTB18, ZBTB2, ZBTB21, ZBTB3, ZC3H6, ZCCHC18, ZDBF2, ZDHHC5, ZEB1, ZFP91, ZFYVE28, ZFYVE9, ZHX3, ZIM2, ZMAT3, ZNF10, ZNF12, ZNF24, ZNF280D, ZNF282, ZNF358, ZNF382, ZNF43, ZNF460, ZNF487, ZNF540, ZNF562, ZNF565, ZNF567, ZNF573, ZNF579, ZNF608, ZNF616, ZNF620, ZNF623, ZNF664, ZNF674, ZNF675, ZNF692, ZNF700, ZNF766, ZNF768, ZNF81, ZNF84, ZSCAN26
